Paper: PMC10585262
Source: Rummagene, which extracts columns of genes from supplementary tables. Genes are given as human symbols even where the study used another organism, and not in the table's order.

Column: fendo-14-1210330.nxml--Tripartite_motif_family_protein
Caption: a key role in the occurrence and development of nonalcoholic fatty liver disease ( **Table 1**)  The role of TRIM family proteins in the development of MAFLDTRIM 8TRIM11TRIM15TRIM24TRIM25TRIM26TRIM29TRIM31TRIM37TRIM38
Genes (9): TRIM11 TRIM15 TRIM24 TRIM25 TRIM26 TRIM29 TRIM31 TRIM37 TRIM38
